Gene lists read by software from the paper's tables and supplementary files (Rummagene). Names were converted to human gene symbols, whatever the organism studied; row order is not kept.

Genes (25): IL3RA, IL7R, NCR3, CD14, KLRC2, CD19, CCR5, CD4, CD24, CXCR5, B3GAT1, KLRK1, FAS, CD27, CD38, CCR6, CD28, CCR7, PTPRC, NCAM1, THBD, ENTPD1, CXCR3, CD8A, CD2
Column: DataSheet_1.pdf-10-Specificity

Paper: PMC11026586
